Gene lists read by software from the paper's tables and supplementary files (Rummagene). Names were converted to human gene symbols, whatever the organism studied; row order is not kept.

Genes (93): ABCD2, ADAMTS2, ADAP1, ADARB2, AGA, ALLC, AP2A2, ARAP2, ARHGEF10, ATP8B3, C5orf34, CAPZB, CASR, CAV1, CBX7, CDH12, CDH13, CDH4, CFAP74, CFAP97, CIT, CLPTM1, CLSTN2, CNTNAP2, COL5A3, CPO, DAB2IP, DDR1, DOCK1, DORIP1, DTD2, DTWD2, DTX1, EBF3, ELAPOR1, ERICH1, ESYT2, FBXO27, FCRL3, FGF22, FOXK1, FRMD4A, FSD1L, GALNS, GALNT9, HECW1, HLA-DQB1, HLA-DRB1, HLA-DRB5, IDO2, IL16, IL5, IRS2, JPH3, KIF26B, LCE2D, MDGA1, MED16, MGMT, MIGA1, MKLN1, MLLT1, NID2, NMS, NUP43, OR8A1, PCGF3, PLK5, PLVAP, PM20D1, PSORS1C1, PTGFRN, RASA3, SBF2, SCFD2, SERGEF, SERPINB6, SETD4, SHISA2, SHROOM3, SLC6A18, SLC7A5, SNRNP40, SNX19, SYT8, TBC1D1, TGFBI, TGFBR3, THSD7A, TIPE1, TNF, TNKS2, ZFP2
Column: 13148_2017_371_MOESM1_ESM.csv--UCSC_RefGene_Name; 13148_2017_371_MOESM1_ESM.csv--UCSC_RefGene_Name_1
Caption: associated with MS. Secondly, of the resultant list, only CpGs yielding a ∆beta of ±0.**1**  DMPs and MS. List of DMPs associated with MS in CD4s. (CSV 44.8 kb)

Paper: PMC5516341
